Paper: PMC8390644
Source: Rummagene, which extracts columns of genes from supplementary tables. Genes are given as human symbols even where the study used another organism, and not in the table's order.

Column: 41467_2021_25107_MOESM5_ESM.xlsx-Annotation_of_BAF_peaks-Cluster
Caption: with the physical interaction between OCT4 and the BAF components, OCT4 peak regions from ChIP-seq**3**  Supplementary Data 3
Genes (8): C4A, C2, C9, C7, C5, C6, C3, C12orf57

Column: 41467_2021_25107_MOESM3_ESM.xlsx-Naive_OCT4_interactome-Primary_name
Caption: employed transcription activator-like effector nucleases (TALENs) to target the bacterial ligase BirA to the AAVS**1**  Supplementary Data 1
Genes (39): SERPINH1, BEND3, SMARCA4, COPG1, RIF1, SMCHD1, SMARCA5, DNM2, SMC3, COPB2, ACTL6A, CDK1, EPPK1, AP1M2, SEC23A, SMARCA2, SMARCC1, SMC2, NUP93, NUP188, TOP2A, LAS1L, MSH2, SMC1A, SMARCD2, POU5F1, MTREX, SMARCC2, AP1M1, CTNND1, MSH6, CHD4, AP2A1, NLRP7, COPG2, SMARCB1, L1TD1, NLRP2, NUP205

Column: 41467_2021_25107_MOESM3_ESM.xlsx-Primed_OCT4_interactome-Primary_name
Caption: employed transcription activator-like effector nucleases (TALENs) to target the bacterial ligase BirA to the AAVS**1**  Supplementary Data 1
Genes (29): SMARCA5, RBM25, TOP2B, SMARCA1, SALL1, TOP2A, MDN1, ILK, SMARCC1, SMC1A, CDK1, KDM1A, KTN1, MSH6, MTA1, SMC3, SMCHD1, NUMA1, PDK1, SMARCA4, MSH2, POU5F1, CYFIP1, SMC2, WDR82, HELLS, CPSF1, PFKP, CUL1

Column: 41467_2021_25107_MOESM6_ESM.xlsx-Naive_BRM-KD_significant-gene
Caption: of each target gene (Supplementary Fig. 6a, b). Approximately two hundred genes (101 Down, 9**4**)  Supplementary Data 4
Genes (19): CDX2, TAL2, FAM228B, HOXA10, KDM4D, HAPLN1, SMARCA2, SCRIB, KCNK12, ZNF438, PRAMEF12, SEPTIN12, NOX4, MUC13, GTF2A1L, TRIM51, OR8G5, ATP6V0A4, TRIM49C

Column: 41467_2021_25107_MOESM6_ESM.xlsx-Naive_BRG1-KD_significant-gene
Caption: of each target gene (Supplementary Fig. 6a, b). Approximately two hundred genes (101 Down, 9**4**)  Supplementary Data 4
Genes (26): SFTPD, SMIM45, KDM4D, SMARCA4, WNT6, TNNT2, KCNH6, LGALS13, PDE1B, SUMO4, LY6G6C, SPMIP6, CD33, CCDC74B, INSL3, H3C2, TRIM49B, UNC5CL, TMCC3, ZNF438, KLHL13, HOXD8, TREML2, ADAMTSL1, CACNG6, PNPLA5

Column: 41467_2021_25107_MOESM6_ESM.xlsx-Primed_BRG1-KD_significant-gene
Caption: of each target gene (Supplementary Fig. 6a, b). Approximately two hundred genes (101 Down, 9**4**)  Supplementary Data 4
Genes (171): PABIR3, EPN3, CRLF1, F8, ITGA9, RASL11B, CD53, GATA4, SCN9A, CA2, ADCY5, H2BC14, TMEM238, SGCA, IFITM2, SOX17, SIT1, SEMA3C, TDRD5, SPAG6, PDE6G, NCR1, NT5E, CRHBP, SLC13A4, PLXNA2, GPSM3, GRM4, TSGA10IP, CELSR3, WNT1, LRRN4, LRP10, SMARCA4, DYSF, TRIM54, TNMD, CMKLR1, CIMAP1B, RBP1, ATP12A, CSGALNACT1, PTGS1, DUSP26, RASSF10, CD7, RXRG, UCMA, FGF8, DLX5, PRB3, ACTL6B, PMEL, SPDYC, NRG4, JOSD2, MEIS1, FBN2, THY1, CASP8, PARP10, CCDC92, LTC4S, SGPP2, CYP2B6, CRYBA4, S100A14, TMEM266, PCDH9, CYP1B1, C1R, CD79B, ST8SIA4, PLA2G3, GNGT2, SLC44A3, TNFRSF11B, FAM222A, DOCK8, PROS1, PVALB, LCP1, AKR1C3, S100A3, MATN3, CPLX1, TMEM150C, HBA1, MFAP5, SULT1A1, PPP1R17, PCP4L1, INKA1, NEGR1, CFP, RASGRP4, NTNG2, LGALS3BP, SGCG, EIF4E1B, FMN2, NRCAM, TTC29, EMILIN1, FABP6, HRH2, BMI1, HHIP, SDSL, STARD8, CCR7, CCDC183, NTN1, DLX2, CYP2F1, COX4I2, SPP1, SEMA3D, GREM2, H3C13, PCSK9, GATA6, H1-5, XKR7, CHRNA9, LASP1NB, FOLR1, LGR5, FOXA2, LGALS12, CXCR4, SLC28A2, ICAM3, EXOC3L1, C1QTNF5, CARD11, ABI3, ADGRG6, ACSBG1, BMPER, LCK, CLIP4, UQCRHL, CD27, H2AC14, FGF17, OXTR, HOPX, LHFPL6, CLDN5, PCSK2, ADAMTS5, CCKBR, COLEC12, SLC51A, SEMA3E, ISL1, NETO1, AMOT, ATOH1, SNCG, FGF10, LIM2, PRDM1, GNG8, S100A4, H3C11, DACH1, PLAGL1, CNR1, TCL1B

Column: 41467_2021_25107_MOESM7_ESM.xlsx-Naive_BRM-KO_significant-gene_name
Caption: Finally, we performed RNA-seq analysis on WT, BRG1+/−, and BRG1−/− hESCs during **5**  Supplementary Data 5
Genes (9): KLF2, SMARCA2, LRRC75A, TUBA3D, DPYSL3, TMPRSS11E, ATG9B, GOLGA8A, KCNG2

Column: 41467_2021_25107_MOESM7_ESM.xlsx-Naive_BRG1-KO_significant-gene_name
Caption: Finally, we performed RNA-seq analysis on WT, BRG1+/−, and BRG1−/− hESCs during **5**  Supplementary Data 5
Genes (14): SMARCA4, CDC42EP4, EMP3, LRRC8B, LHFPL6, IGF2, HSPA4L, FAM133A, ARFGEF3, FAM151A, SEMA4G, FOXR2, PDZRN3, NPSR1

Column: 41467_2021_25107_MOESM7_ESM.xlsx-Naive_vs_Re-priming_significant-gene_name
Caption: Finally, we performed RNA-seq analysis on WT, BRG1+/−, and BRG1−/− hESCs during **5**  Supplementary Data 5
Genes (1034): TMC5, PPL, ORAI1, FBXL15, ADCYAP1R1, COTL1, HCLS1, MNX1, NHSL2, SYCE1, SPRED2, ATRNL1, TMEM167A, JPH1, PNMA2, CCDC112, EPDR1, SPRY2, IRS1, RBP1, GCNT4, PPP1R1B, CCDC167, CA13, SYK, PPARD, GULP1, CLDN10, GTSF1, ADAMTS16, SEPTIN11, RAVER2, ACKR3, C19orf33, MYEF2, MS4A15, WIPF3, CDIP1, FHL2, SLC16A3, SYTL4, MSI1, ACSL4, EBF3, SLC66A2, MMP25, SMIM3, BEND4, VIM, SIAH2, DMRTA1, RARB, PIWIL2, GPR143, IGF2BP1, MAP3K6, OAZ2, SNAPC3, TMPRSS4, SYNGR2, ADGRL2, ITM2A, IRS2, SEPHS2, MAGI1, EDIL3, INHBE, PIGL, UBE2L6, SFRP2, UBE2E3, NRK, PHLDA1, PCDH18, GNA14, SLCO3A1, PCDH10, MOB3C, HLA-F, CRY2, ATG3, CXCL5, THBS1, SLC25A43, HSD17B6, SATB1, SFRP5, PPARG, SLC25A16, AHCYL2, TRADD, CD24, GPCPD1, PCDH1, GCM1, TACSTD2, VCAN, ADCY1, SLC9A3, CLU, MAML3, VRTN, BEX1, MINDY2, ABCA7, NDUFA12, TMSB15A, VANGL2, SMPDL3A, TBX18, RPS6KA4, CDK14, NUPR1, RBBP9, TMEM154, GIPC2, SOCS3, FAM117A, COL18A1, TCF25, PTPRZ1, ZNF711, RTN4, ELL2, ARRDC3, TERF1, PTPRH, EML2, TCF7L2, ATP1A3, NBPF8, COL4A2, GSR, TTC39C, SIRAL2, CDH8, CASP6, DBN1, RASL10B, ETV5, WWC3, PLLP, SHISA2, COQ4, RCBTB1, TSHZ1, C19orf67, PANX1, TMPRSS11E, POF1B, RGMA, MEX3B, TMTC1, CNR2, EHD3, CAVIN3, RAI14, CRABP1, NPIPB15, IMPDH1, FOXO1, PLSCR4, GPX2, HIC2, GPR4, OOEP, BIN2, AMOTL1, OLAH, PAMR1, OXA1L, OLFM2, TOP1MT, STEAP2, ACO2, ID4, ATG9B, C15orf61, SLC35A3, MCIDAS, LRG1, CTSF, DAB1, PLAC8L1, FBP1, RPL32, JADE1, ITGA5, VSNL1, GLI2, TMEM47, ETV4, ADGRV1, SORL1, DMKN, VAMP1, SIL1, ARMCX4, GPR153, PLEKHA2, SV2A, TBC1D4, IGF1R, DEPDC1B, SPMAP2, RUNX1T1, NAB1, LTBP1, UACA, OBSL1, TCEAL2, SIX2, PLEKHG3, DNMT3B, GLI4, PDPN, SPIC, CHRNE, SHISA9, LYPLA1, HIPK2, UNC5D, SLC35A2, GRB14, PPP2R1B, MARCHF8, FKBP10, RNF122, MIIP, SLC43A1, FBXL7, LVRN, ZFP36L1, SLC7A7, CFLAR, MMP2, PEG10, GLI3, ACADS, CMTM4, ADGRG2, SOX13, TMEM144, LCK, LPIN2, PLPP3, SSBP3, FERMT2, ANKRD9, GSTM4, FGFBP3, GFPT2, NUCB1, MACC1, SNX3, TRIM56, PTPRG, PBX4, SALL4, ABHD14B, CALD1, DIXDC1, USP6, KLF9, SMARCA2, VWA1, DUSP4, KLK13, SCUBE2, FA2H, TRIM38, KLHL23, SLC16A2, TNIK, MACF1, MUC20, PINK1, NECTIN1, SAMHD1, FGF2, HSH2D, NOX5, CBX4, BTG1, SPIRE1, TRIM71, SOX3, NMUR1, BEX3, ATG5, NHERF2, FANCA, FJX1, CACHD1, LOXL3, ASRGL1, LAMTOR5, VAT1L, UCHL1, ZCCHC12, F3, PIPOX, TMEM179, SDC2, RRAD, BARX1, SP8, RASL12, FGD5, CLDN1, RAMP2, PTPRU, EID1, GREM2, DERA, FEZ2, PDE3B, RIPOR2, ID2, UNC13A, ZBTB12, SEC23B, IRX3, DLX3, BHLHE40, CACNA2D2, RTN4RL1, ALDH1L2, TSPAN12, NLRP9, HCN2, TFPI, PPFIBP2, GJC1, ITPK1, ANTXR1, FLAD1, KRT7, ZDHHC23, UTS2R, NELL2, SPSB4, SHISAL1, OAS1, RASL11B, FZD7, SEL1L3, PLA2R1, RAB31, ACP3, SACS, DKK3, GCNT1, BLVRA, EOGT, PLCB4, MORN2, TEX15, FAM20C, ZNF823, OVOL2, MYO5A, ENTPD8, CIAO2B, CCNJL, NSG1, PLXNB2, PGM1, ABR, CERS2, INPP5D, SERPINF1, RASGRF2, ZNF875, KCNN2, SLC52A3, IL34, HORMAD1, NAP1L3, DLX4, LIMD2, DPYSL3, MDM4, SIAE, ZBTB18, LRRN1, STEAP1, CDH2, IGDCC3, ELFN1, CDC42EP3, FCSK, SALL2, NECTIN4, SLC7A3, SC5D, CCND2, TMC7, FBXO6, ZNF57, SLC6A15, MGST1, FOXR1, LAMB1, SCML1, PRKAR1B, GFPT1, KCTD12, FNBP1, POLH, PPP1R1A, PLEKHG2, CADM1, THY1, EPHA1, CPE, TMEM158, MEX3A, WFDC2, ACP5, SULT4A1, TNFSF9, ADAM19, PAPSS2, ACTN1, ZBTB3, ITGA6, KLF4, PPIC, LPIN1, AARS2, PTGES, ARHGAP8, PLEKHG6, ARRDC2, ELF3, PREX2, MXRA5, DRAXIN, IGFBP4, ANKRD33B, LIPG, PIMREG, NOS1AP, MIGA1, RHOV, KIFC2, ARPC1B, AXL, MYO1G, L1TD1, TGFBR3, ITGA3, OCIAD2, REEP1, SPRED1, IGF2R, EXPH5, GNAI1, NDUFV1, CD70, EFNA1, LNX1, HDHD3, PTCH1, PALLD, ROR1, SLC52A1, CSF2RA, SMS, ARL4C, FXYD4, CIDEC, RGCC, ZNF775, SLC2A6, PIK3R1, CEP68, ARG2, CLN3, SLCO4C1, TUBA1A, AUTS2, PPP1R13L, ENTREP1, PLA2G4F, LITAF, TRIB2, RCBTB2, SLC38A2, FN3K, ETV1, MAN2B2, SEMA3A, SLPI, FOLR1, SLFN12, ABCA2, A4GALT, LTB4R, ID3, ANXA4, APOBEC3G, HMGA2, ARHGAP31, SIK3, MYO10, FST, NEDD4L, PDGFB, NEFM, HS3ST6, ARHGAP23, HOXB3, GGT5, RTBDN, SUSD3, CERS6, PRSS41, UBXN11, ILRUN, CPEB3, TINCR, CA14, ADGRD1, BRINP1, MARCKS, SLC37A4, AP1S2, RASSF8, SPRY4, SYT1, KIAA0930, ERVMER34-1, ARL4A, SLC25A12, CALCB, SOCS2, LMCD1, TMEM37, EPHA2, CARMIL1, SH3PXD2A, GALNT14, TMEM98, E2F5, GPNMB, TUBB4A, SOX11, DDIT4L, AEBP1, RAB40B, MAMDC2, PKDCC, WDFY2, RBPMS, ZNF644, DDAH1, CHN1, USP28, AIG1, EMB, MNMIP1, UBR3, MEIOB, NRBP2, RASAL2, PPP1R18, KCNC3, HAS3, KIAA1217, LYPD1, GARIN5A, ATP12A, SLC6A6, LPP, TPM1, PATZ1, LGR6, CYTH3, GABRA5, PARP8, HELLS, RNPEP, IGFBP3, TNFRSF21, CDH5, FAM219A, JMJD1C, ZNF696, LFNG, JARID2, TUBA4A, LPCAT1, TSPAN17, EXOC3L1, MYC, GYG2, GAP43, SPTBN2, ENDOD1, CBX8, TUBB2A, CREBL2, PHACTR2, ITGAV, SEMA6B, ADAMTS4, ENPP1, SLC67A1, DOCK5, MYO5B, YIPF4, LRRC25, ZCCHC24, ADORA1, BICD1, NOTCH3, SPPL2A, STAG3, SLC66A3, KHDC1L, MDFI, TMX4, THBS2, SLC9A1, HNF4A, NET1, IRS4, SLC7A8, BTK, YIF1B, DMBX1, SLC16A5, CDC14B, DPPA5, MMP15, TPM2, RARRES2, PRXL2B, SYCP3, COL5A2, BMP2K, PKP3, FAM171B, FSTL1, NECTIN3, PDE4C, TNNT2, PTPN14, IER3, AMOTL2, TMEM150C, SVIL, ZNF423, GRHL1, GPR3, PELI2, PPP1R16A, PYGL, CIAO3, PALM2AKAP2, SEPHS1, PDZD4, DEGS1, FBXL8, ZNF425, OLFM1, GNG2, PNPO, ALDH2, CNMD, PLEKHG1, SLC8B1, TGFB1I1, DBNDD1, CNN1, NLRP7, CEACAM6, KLF8, ETS2, PTPRD, CDO1, BRDT, ZNF462, TFAP2A, CR1L, FADS2, GSN, PRAP1, NKAIN1, KLC3, SOAT1, C2CD5, VCL, FGFR1, PHC1, GABRB3, FAT1, TMOD1, CBFA2T2, NCAPD2, SLC19A2, NCOA3, PLEKHB2, NNT, DTNA, SLC43A3, NPSR1, LRAT, DEFB123, TMEM200A, PPFIBP1, FUCA1, FRK, ZNF483, KIF1A, MELTF, COL4A1, USP44, TMEM175, HACD1, HSBP1L1, SH3TC1, SNX1, HK1, EFR3B, NFKB2, TNIP2, RASL10A, KIF21B, LIPA, MCC, TMSB4X, PCDHA1, PLCE1, NAP1L2, MFGE8, SNTB1, PYGB, RHOBTB1, ATP8B1, IGLON5, SERPINE2, SALL1, ERVW-1, PAX5, FYN, CALM2, HOXD9, CIB1, WDR35, RND3, TYK2, NMT2, VWF, VAV3, CNN2, KLKB1, MEGF9, TJP3, C10orf95, ZYG11A, AGL, RTN4R, FBN3, ARL11, SLX1A, HES4, RASGRP4, SNX8, ATP9A, TAOK3, MFAP2, RGS10, WASF1, SPATS2L, MAP4K1, PALM3, PARVB, PXDC1, MROH1, SMPDL3B, ACTC1, BMPR1A, NRIP3, TRAF5, SESN1, ACTRT3, SLC25A29, NPEPPS, CCL26, ARHGAP1, ADGRE5, SLC68A1, B3GALT5, DNAJC15, DUSP5, EIF1B, MGAT4A, ZHX2, CTNNB1, VPS29, CCN2, MOB3A, ZSWIM4, EFHD1, FXYD7, ZIC3, TMBIM1, PEMT, RNASET2, RNF217, TRPM4, NNAT, BRSK2, PDE1C, BOK, LHFPL2, PRDM1, KLHL35, CDS2, TKTL1, PPP2R2B, PCNX2, TEC, FLT1, C4orf33, OGFRL1, CD52, SDC1, CRYBG3, MTFR1, FGF4, NEUROG1, PABIR3, CKB, BCAT1, KREMEN2, TPD52, SLC6A20, RBBP8, UGT3A2, KIF5C, ANKRD18A, MGST3, PRKAR2B, KAZN, ATP6V1B1, CRYAB, PIK3IP1, PKD1L1, FGF19, MLLT11, FIBCD1, BHLHE23, MAPKAPK3, FOXD3, OLFML3, ZNF607, OSBP2, FUBP1, C5orf63, CD7, HSPA12B, SPTSSA, MACIR, RPTOR, GALM, FBLN1, CSRP2, ACSF2, FOXO4, SLC44A2, PCYT1B, TULP2, DEPTOR, GPM6B, CAMP, TCEAL3, RCOR2, MYBPHL, LIPH, CDHR1, EHBP1L1, INAFM1, CHST8, NDUFS7, ALCAM, PODXL, TMEM278, POLR3G, PFKL, CDA, FBXO5, PARP14, FABP3, SCG3, WWC1, CST1, MARCKSL1, REM1, DCLK1, SOX9, SHC2, PLEKHO1, PTN, SYCP2, WNT9A, CCDC144A, ARSJ, SLC22A23, CTDSPL, ZNF343, FABP7, SUN3, IL17RD, ARHGAP42, RELL1, TMEM117, DOCK9, FHL1, SLC38A1, YPEL2, PLEKHA5, C1orf226, NIT2, KDR, FAM131B, ACOT4, SLC2A3, STXBP6, DPYSL2, HYAL4, TDRP, RGS2, KDM6B, SEPTIN6, TMEM62, ZIC2, FOXC1, TAGLN, ARHGEF18, CAVIN1, MFSD2A, ENC1, PIGBOS1, TBCD, ABHD15, VEZF1, RAD51C, FAM111B, PLP2, SULT1A1, PCSK9, NUDT10, DUSP6, HRK, CCN1, SLC1A6, MAEL, GPC4, AMN, CLMP, NRBF2, LOC728743, ZIC1, HES1, IFI16, DENND5A, SERPINB6, MYL9, TP53I3, COLGALT2, CTSS, NPTX2, EOLA1, TSPAN7, SAMD8, FOXJ1, OSMR, MAP1B, ROBO1, SHF, MOGAT3, CRISPLD1, LIN28A, NUAK2, DLG3, LIMA1, MAD2L2, MYL7, STAC, FBLIM1, BCL3, C1orf94, NOTCH2, SPIRE2, GYPC, NFKBIZ, KCNMB1, CRIP1, P2RY1, SLC5A5, CCDC141, GLI1, ABCA1, TNFRSF10A, CD53, DOCK11, KCNK6, TIMP2, TCF4, FLOT1, SLC16A10, CHEK1, TP53I11, CHP1, BEX5, HIF1A, NUDT11, BMP7, FADS1, SLC25A24, SLC15A1, TRMT2B, PHLDB2, TRIM8, RAB34, PDE4A, GCH1, EGR1, SLC7A4, IGFBPL1

Column: 41467_2021_25107_MOESM7_ESM.xlsx-Re-priming_BRG1-KO_significant-gene_name
Caption: Finally, we performed RNA-seq analysis on WT, BRG1+/−, and BRG1−/− hESCs during **5**  Supplementary Data 5
Genes (173): COL1A1, ATP1B2, NFIX, LBH, DLG4, TMSB15A, SVBP, C11orf96, RFPL4B, PRAMEF6, CCDC141, KCNMB1, PRAMEF15, CST1, WDR47, CACNB3, IGFBP7, LACC1, CCL2, TRIM43, LRRN1, HOXB6, TFIP11, SESN3, CSH1, IGFBP2, SRSF8, SASH1, RBMS3, CCNA1, NNAT, NAV2, SCGB3A2, IGFBPL1, NR1D1, GPX3, MBD3L5, NR2F1, SMARCD3, LUZP4, IL13RA1, PRAMEF7, HOXA7, FILIP1L, TOX2, NEFM, LRRC38, FZD1, GYPC, TNNT2, HES3, SEMA3F, ACTA2, CA14, KRT19, CDH13, LEUTX, HOXB8, CXCL14, TGFB3, DNM1, CALCB, LOXL1, PCDH7, FRG2C, ZSCAN4, PRAMEF12, GPM6B, HNRNPCL2, MACC1, INHBA, DDX43, TP53I11, IQSEC2, ADAMTS5, DPRX, STARD8, PLSCR4, OSR2, DPPA3, ZSWIM8, CSNK2A3, HNRNPCL1, ZNF503, PCSK1, MEX3B, TRIM49C, PRAMEF2, IGF1, CUEDC1, SOX21, ADAM19, PRAMEF5, HOXC4, LY6K, LHFPL6, PRSS8, C11orf52, ZNF679, H1-1, ENPEP, COL4A1, ROR1, TRIM43B, HS6ST2, SHMT2, HOXB9, NPR2, MYL7, PRAMEF1, SLC34A2, IGSF3, MRGPRF, CASQ1, TRIM51, TRIM49, ACTG2, FOXC1, COL4A2, GAP43, INHBE, HOXA5, ASS1, RBP1, H1-6, CNOT12, CYP2B6, ZIC2, RASL12, KLHL15, PIERCE2, PDPN, RFPL2, DUSP6, MTSS2, SMARCA4, GATA6, DLK2, NKX3-1, FGF16, CDKN1C, G0S2, SNCG, DCAF4L2, TNIK, GSPT2, CSRP2, THY1, NMU, ZIC3, AXIN2, MSN, DACT2, PRAMEF14, PRAMEF20, FOXD1, MEIS1, KRT23, SMIM3, PYY, RASL11B, FOXG1, RARRES2, HOXB4, COL18A1, AMOT, HOXC8, TRIM49B, SMIM43, SATB1, MBD3L3, PLAGL1, RFPL4A
